Paper: PMC12812310
Gene lists read by software from the paper's tables and supplementary files (Rummagene). Names were converted to human gene symbols, whatever the organism studied; row order is not kept.

Column: v1.xml-Table_2-upstream_regulator
Genes (12): HNF4A, ESR1, ESR2, TP53, ERBB2, KRAS, IL4, PGR, TGFB1, CSF2, IFNG, TNF
